Paper: PMC7596747
Gene lists read by software from the paper's tables and supplementary files (Rummagene). Names were converted to human gene symbols, whatever the organism studied; row order is not kept.

Column: fonc-10-575711.nxml--BER
Caption: 0.0275, P = 0.0011, P = 0.0179, and P = 0.0060, respectively; Figure 4C. **Table 3**  The correlations between gene expression of homologous recombination (HR) and non-homologous end joining (NHEJ) pathways and clinical characteristics of esophageal squamous cell cancer (ESCC) patients in GSE53624 datasetXRCC3XRCC2TOP3ASLX1ASHFM1RBBP8RAD52RAD51RAD50PALB2NBS1MUS81MRE11GEN1EME1BRIP1BRCA2BRCA1BLMBARD1RAD51BRAD54BWRNXRCC6XRCC5XRCC4PRKDCPOLMPOLLNHEJ1LIG4TP53BP1
Genes (10): UNG TDG POLB APEX1 LIG3 LIG1 TDP1 FEN1 APEX2 PARP1

Column: fonc-10-575711.nxml--NER
Genes (10): XPC CUL5 POLE ERCC5 XPA ERCC4 ERCC1 ERCC6 POLE3 ERCC2

Column: fonc-10-575711.nxml--MMR
Genes (8): PMS2 MSH2 MLH3 MSH3 PMS1 MSH6 EXO1 MLH1

Column: fonc-10-575711.nxml--HR
Genes (21): RAD51 EME1 SLX1A BARD1 WRN RBBP8 MUS81 PALB2 GEN1 RAD51B XRCC3 RAD52 BLM RAD54B BRIP1 BRCA2 XRCC2 MRE11 BRCA1 TOP3A RAD50

Column: fonc-10-575711.nxml--NHEJ
Genes (9): TP53BP1 NHEJ1 PRKDC XRCC4 XRCC5 POLL XRCC6 LIG4 POLM

Column: fonc-10-575711.nxml--FA
Genes (11): FANCC FANCI FANCM FANCB FANCL FANCF FANCE FANCD2 FANCG FANCA UBE2T

Column: fonc-10-575711.nxml--TLS
Genes (8): SHPRH REV3L POLQ POLN POLI REV1 POLK POLH

Column: fonc-10-575711.nxml--Unnamed_0
Genes (30): TP53BP1 POLL RAD51B MRE11 PALB2 POLM SLX1A LIG4 RBBP8 RAD51 BRIP1 TOP3A XRCC2 BRCA1 RAD54B WRN NHEJ1 EME1 BARD1 XRCC3 RAD50 GEN1 BLM MUS81 PRKDC XRCC4 XRCC6 BRCA2 XRCC5 RAD52
